Paper: PMC6172382
Source: Rummagene, which extracts columns of genes from supplementary tables. Genes are given as human symbols even where the study used another organism, and not in the table's order.

Column: mmr-18-05-4229.nxml--Gene_symbol
Caption: the network and |log2Fold Change|>2 were screened. As a result, 22 genes were obtained (**Table III**)  A total of 22 genes with degree>10 and |log2(Fold-change)|>2ACTA1TNNT1PYGMMYBPC2NEBFHL1TCAPTRIM63RYR1TTNACTN2SGCGCRYABEEF1A2ENO3MEF2CPRKCQFLNCRACGAP1BUB1BEZH2CCND1
Genes (22): ACTA1, ACTN2, BUB1B, CCND1, CRYAB, EEF1A2, ENO3, EZH2, FHL1, FLNC, MEF2C, MYBPC2, NEB, PRKCQ, PYGM, RACGAP1, RYR1, SGCG, TCAP, TNNT1, TRIM63, TTN
